Source: Rummagene, which extracts columns of genes from supplementary tables. Genes are given as human symbols even where the study used another organism, and not in the table's order.

Genes (73): ASB2 IL4R OPLAH TNK1 NPVF LGI1 MIEF2 MPI SETD3 RNF185 STH DYRK4 ATOH8 MIXL1 FGF7 LRTOMT CLRN1 FBXO45 PFN4 PAIP2B CEP57L1 DNASE2B RENBP FDXACB1 DEFB132 SOAT2 TNFRSF9 MYO1B CENPW MT3 GIMAP8 EPX OR2H2 ZNF235 MAP2K4 ACTB PARS2 ARHGAP22 DOCK8 KASH5 GLT8D2 TM9SF1 MAGIX TP53TG5 IDH3B LEMD1 SLC25A19 LRAT AKNA ZNF708 CALY SDK2 PLEKHG6 COX6C TCF21 YPEL1 CPA3 IKBIP IL1R1 PTGES3 LCP2 C17orf78 RASL11A KRTAP9-4 MAGOH LDAF1 UTP11 ZNF613 CFAP299 MYBPC3 RECQL5 CRNN SNX14
Column: oncsis201520x8.pdf-129-NOXO1
Caption: Click here for additional data file

Genes (73): GOLIM4 PANK2 TMCO4 URB2 FBXL6 USH1G CD109 LRRC42 CA3 PXMP2 C20orf173 CAMK2G LRRC43 ETFA ME1 OR10A3 IL6ST MRPL21 DIPK2B AP1B1 NADSYN1 RHOBTB2 LYZ MMP8 GGTA1 IFNK RAB6A RNF166 EPN3 ZFYVE1 CX3CR1 GARIN2 OTOP2 TCN2 ZNF77 MNX1 CARNS1 SPRED3 HOMER1 TSTD2 KRT75 MRPL33 ECHDC3 ATF6 ALKBH1 DUSP12 TAFA2 KCND3 APOL1 ODF1 NFAM1 RAB3C STK31 KDSR HYAL2 FOLR1 SAMD12 TMEM167B PBLD KIT MXD3 MITD1 ADAM32 NRROS CR1 FAM110D CNDP1 SUSD3 SOX13 CUL7 ACTL9 GIMAP2 C9orf57
Column: oncsis201520x8.pdf-130-CCDC64B
Caption: Click here for additional data file

Genes (74): ATP6V1H SLC16A8 SOX3 C1orf210 PRSS50 AMELY ALDH4A1 SLC39A13 SLC10A7 MBP PRSS58 SPINT1 TOLLIP CYTL1 NUDT16L1 IL33 CCDC117 ARHGAP29 SCRG1 ZFP90 OCLN NKG7 OPA1 DHRS12 ABCB7 MUC19 CDH9 SH2D1A LPAR3 DIPK1A FAAP24 CADM3 MTCH2 GSC2 ACAD9 BRF2 FAM117A HRK DSCAML1 ZBTB48 MAST1 TRRAP SLCO1C1 UBE2M ZNF697 FEZF2 ABCC11 PRR18 ANKRD46 HCCS GLUL TIPIN KRT13 SNAPIN CD3D SOX6 TLR2 NT5E UBE2V2 SRBD1 POLM CSF2RB NRM YIPF2 CEP41 NIPA1 ADPGK CCDC47 SCGB3A1 IMPDH1 ZNF22 CHLSN PTGER4 DNAH7
Column: oncsis201520x8.pdf-131-SETBP1
Caption: Click here for additional data file

Genes (73): FCGR2B ACVR2B HPCAL4 CFAP97D1 NRL CDKN3 HGF MIA2 MSRB2 ELAVL4 TMEM230 COG3 PABPC3 CTSO RNF180 DLEU7 LRRC31 ZNF480 HES4 AHCYL1 ARHGAP44 VPS52 KBTBD2 RTL8C HTRA2 STUM LRRIQ1 SULT1A1 PPIL6 FTCD GP5 GCNA PHYHD1 CLEC14A PAK3 ATP5PD HEATR5B DTWD1 RXYLT1 MAGEA8 ZC3H12D TFEC ACTL7B CDC26 MAK16 LYST MAN2B2 PDE1A RASGEF1C IL2RG JRK ABI3 SIGLEC16 FMO2 GGCX TMA16 G6PC2 KRT2 PREP ENTHD1 PBX2 ATG16L1 PGBD1 UBE2T ADIPOR1 KLF1 C7orf57 CD86 RASAL1 NAPEPLD PHLDB2 RNF151 TNFSF8
Column: oncsis201520x8.pdf-132-RNF167
Caption: Click here for additional data file

Genes (73): SLC30A9 TAL1 HS3ST2 PKIA MPST SLC30A8 ATP2B4 VPS25 HSPA6 PCDH7 MOS HARS1 NSUN5 TRAPPC9 CISD1 TRH ADAMTS10 BTBD9 SYNPR AMIGO1 KDM6A CAMK2A ZSCAN22 ARF4 MARCHF4 TGM3 FOXC1 LCT FHAD1 GNG8 FBXO3 DERL1 MPZL2 FXR2 BCL7C IMPACT RFPL2 DPP6 GPR78 TLE5 IL27 SPOCD1 SPACA3 CYBB FBXO39 HTRA4 NCBP2 FMO3 PCDH1 APOC1 METRN TAC1 SMTNL2 PRMT3 AGR3 C2orf42 KXD1 OFD1 CHMP4C DHFR2 LALBA MOSPD3 PTPN6 IL38 ARL11 NGEF PTDSS2 LGI4 GATC GAR1 PIK3CG STRC NPHP4
Column: oncsis201520x8.pdf-133-JSRP1
Caption: Click here for additional data file

Genes (70): FBXO36 PTPN1 FA2H TMEM150A TTC16 SLC45A3 SHANK2 SPEM2 NAA38 LARS1 PFDN5 UBE2I SLC7A3 CLCN7 TRAPPC2 SMARCE1 WHAMM AIMP1 SNX18 CSN3 CD209 ANGPT1 C1QC GADD45B SNTB2 ERAP1 ATP13A2 PRDM10 TRIM52 SAXO5 RPUSD4 SLC39A7 SYNPO2L ALKBH6 TBC1D2 PLAAT5 FOXK1 CDCA4 OXA1L CD3G ADH1A FABP4 FBXO30 STAU2 IL36R TADA1 TCEANC2 SLC1A4 ZNF444 RAB5B ZIM3 CCDC87 CHMP7 B4GALNT4 CLXN SLC38A1 ASGR2 LCN10 ZFYVE26 MKNK2 PSG11 KLRD1 PHOX2A PADI3 CRYZL1 LCP1 RSAD2 GTPBP2 DDX19B ZPBP2
Column: oncsis201520x8.pdf-134-SERPINE1
Caption: Click here for additional data file

Genes (75): SAYSD1 CST7 NECAB2 INAVA LRP10 EXOC3L2 ABTB2 RBPJ CRYBG3 METTL2B IL23A CERS5 TNIP2 OXT GPC2 P4HTM SLC3A1 EXOC4 MORF4L2 HIVEP1 LRRC7 CSH2 SCIMP CAPN6 ZNHIT2 FSCB CPLX3 DCXR KRTAP11-1 RCL1 MADD CRABP1 PSG2 PDE1B MAP3K10 LYSMD4 TRMT10C CLDN19 USP9X PA2G4 GZMH PRDM1 HMOX1 SLC22A6 CYBA VTA1 DEFB127 NKX2-2 PPP3R2 ACP1 THBS4 RGS16 ZNF683 CYP4B1 KCNQ3 ATP13A5 KLHDC1 ACER1 EFCAB11 ZBTB7B SOX11 SIGIRR CHFR FOXR1 CHTF8 ESD PEX16 TBP KCNS3 ZFP42 BRK1 NIT1 KCTD17 CASK VAMP1
Column: oncsis201520x8.pdf-135-LRRC8C
Caption: Click here for additional data file

Genes (78): SLC36A1 DSTN TADA2B SLC52A2 ATP4A PRKAR1B TRIM35 PCK1 FAM194C UFL1 WDR90 TNS3 OR1C1 CIMIP6 KTN1 NTPCR IGSF9 CELF4 MATCAP1 ERLEC1 SLC66A3 HEATR4 INPP5K POLR2F LITAF FIG4 ERC1 IFNA5 AGMAT KRTCAP2 MRPL40 PDCD6IP NKX3-1 XKR8 KIAA1210 THRA CTF1 IL1RN RFC4 NTF4 PPP6R2 DKKL1 CCNK DOLPP1 B3GNT3 ARL4D LCN15 HSD11B1 FXYD4 SLC13A3 SNIP1 DGKQ THRSP KCTD21 SGSH LRPPRC PARP16 GCLC HRH4 SERPINB1 PLCD1 KCNA1 KRT38 NETO1 BFSP2 LRRC2 UNC45A PGAP3 TNIP1 CRISP2 PHLDA3 PIK3CB AZGP1 LGALS3BP MGRN1 USP6 CAPN10 KRTAP3-2
Column: oncsis201520x8.pdf-136-FAXC
Caption: Click here for additional data file

Genes (72): ACAA1 CDYL2 INIP SCRIB NDUFB8 TPD52L2 INTS8 DMRTB1 SOFU1 TMEM218 UQCR10 DHX32 ABHD12 RABIF SFRP2 EIF3J STKLD1 LRFN4 VPS18 RASSF7 KRTAP3-1 SLC71A1 NRDC HOPX LY6E TRDN CASP2 SQLE TMEM186 MAPK6 KCNAB2 SLC30A4 CNPY1 SLC9A6 LYRM2 NCLN SDK1 ECI1 CD1E ARL6IP5 UEVLD TRIM3 ZNF441 TMEM223 GUCA1A FPR2 NLGN1 MT-ND2 YWHAQ RALGAPA2 ATG4C ALOX15B CREB3 MTHFSD KCNA5 SIVA1 FAM78A FASTKD1 TMEM102 BIN2 SNX16 NDUFA9 NXT1 EEPD1 CFC1 LYVE1 RFC5 HCN1 FAM3C PNP ANGPT4 BEX4
Column: oncsis201520x8.pdf-137-SPG20
Caption: Click here for additional data file

Genes (77): EMC10 SPATA1 KMT5C MED30 DAPK3 TMEM50A SLAMF8 MLEC NAA40 HENMT1 GHRL MAD2L2 TRIM15 GRHL1 CD4 DPY19L1 NDUFAF5 CNTNAP1 PFKM SLC32A1 CALCOCO1 FGF16 SLC66A2 SNAP23 GALNT6 ZNF329 FZD1 POMT2 PLA2G4A C1D TBC1D15 MCCC2 SPX ATP6V1G3 BCKDHB ZNF502 PITRM1 ITGAM FHOD3 SH3BGRL2 TMEM185B CDRT15 ZNF566 CETP NEDD4 GARIN6 GLT1D1 MRPS10 ZNF555 CD1A ANLN H2AZ2 NMBR ASXL2 SYT12 ATG2A VSTM2L CENPV RAD9A PPDPF RIMS4 TMPRSS11D PGLYRP2 PQBP1 PROC CST6 RNF13 HAO1 VAMP3 PIK3C2B HLA-DOB MTMR12 LTBR CCDC38 RAET1E CANX B9D1
Column: oncsis201520x8.pdf-138-ANXA2P2
Caption: Click here for additional data file

Genes (72): NEUROG1 ATAD3C IL17RC GPR143 OSBPL1A TUT4 CXCR3 ZNF567 OR8B8 CRAT LIN28B NALCN RAE1 LAMTOR3 TMEM135 ZNF205 PDLIM5 TM6SF1 CD300C STK32A THOC6 OR51B6 IGSF9B CUL4A NDUFV3 GNG4 MED25 SUN3 DPF1 ALOX5 PVR CLEC1A TRIT1 SLFN11 CNOT7 CLIC3 SF3A3 CATSPERG SIRT3 ICA1 STRADB EPS8L2 ZNF257 DUS1L SAMD10 BBS1 LAYN APOA5 WFDC6 MRPS22 TMEM167A TAAR5 VPS37D CCDC28A TAF10 ZSCAN16 FAM43A C1QTNF2 ARHGEF10L TYW2 CLPTM1L VANGL1 CARTPT SCRN3 MANSC1 SLC43A3 CREB3L3 TTLL4 MYO15A FGL1 SPATA21 ZNF823
Column: oncsis201520x8.pdf-139-PBOV1
Caption: Click here for additional data file

Genes (76): SLC35A5 ZNF471 PIP ATP10B VSIG4 ESX1 UFSP1 ADA2 TBX6 REG3G HPSE2 SPATS1 TSSC4 FBN3 PFKFB2 FNDC8 BTRC PDYN BMX TMEM196 USP39 VAMP2 PHKB ERGIC3 DNAH3 ABT1 UBR7 TRMT13 JPT1 PCMTD1 LILRA4 RHOT1 CASP10 SCN3A ZNF384 NEURL1 ARRB1 GNL3L LDHAL6B CCL28 EMC8 KRT85 PAFAH1B2 POLD2 ABCB9 SUN5 PTH1R EDDM3A GLS HES7 LRCH1 ITIH1 UBE3C FDPS HCFC1R1 OXSM DCST1 ARHGAP39 CALCOCO2 ZSCAN10 OR1A2 SLITRK5 GAL3ST1 WFDC3 CCDC27 CRX NME6 SPATA6L GPR62 DDX19A SLC6A12 STC2 CD1B PABPC1 LAMC2 FTL
Column: oncsis201520x8.pdf-140-AMMECR1
Caption: Click here for additional data file

Genes (75): CCR3 AKNAD1 PSMA4 ADCK5 PHB1 HAMP AKAP4 OPA3 COPS4 NR1I2 CYP2A13 ELANE TGIF2LY WASHC2C ZNF483 NRG1 EIF1B PRKCE OR1D5 TUT7 SLC16A9 USP30 LIMD1 MRPL2 MACROH2A1 ACR DNASE1L3 PPP1R27 DNAI7 UNC5CL SNX9 PIGR FAM20A SLU7 KIFC3 ZNF396 REEP4 ERCC8 GAS2L2 HSD17B7 WNT9B DNAJC5B CAMTA1 USP42 NOS3 ZNF382 PRSS37 UBOX5 CREG2 CCL17 TTI2 ALDOA NOD2 FGF4 SLC26A7 GEN1 FMO1 SKP1 FBRS LIMA1 IFIT1 CST9 C22orf42 ZNF133 DAND5 RTRAF ITPRID1 INSM2 MANBAL TMEM33 FDXR TRAPPC2L GALNT17 CMTR2 SLC13A4
Column: oncsis201520x8.pdf-141-ZGPAT
Caption: Click here for additional data file

Genes (77): ZDHHC3 C9orf43 NPHS2 FOLH1 TRAT1 NOC4L CDS1 MTMR1 SLC34A3 TMEM71 GIMAP6 ALDH1B1 SEC61G DUT PLPPR3 RNF123 CXXC4 DDIT4 TLX3 HHEX PON2 TLE4 PFKFB4 RBMX2 ZNF701 H2AP RAI14 NAT9 GUCA2A POLB FBXL4 FSTL3 UQCC1 RNF34 SYN1 NGB FHDC1 FRMD4B FZD4 IDO1 C9orf85 CLUL1 TMEM168 CITED1 SASH3 HPD F13B LCMT1 ZNF677 EDN2 CMTR1 MED7 ALB TMBIM1 OR51I1 CLPS GOLM1 ZSCAN18 TUFM TGM6 CHRNG XYLB SYT3 ANKRD55 BNIP3 RNF133 CRISP3 STXBP1 PLEKHM2 TMEM87A FBF1 PKHD1L1 IPO7 PHOSPHO1 UCK1 INA PCDH9
Column: oncsis201520x8.pdf-142-NAT2
Caption: Click here for additional data file

Genes (73): PXMP4 RYR1 IL10 GXYLT2 CCDC157 TRPV4 TEDC2 MSTN F10 EMID1 ZNF189 ATP1A1 BMAL2 SEC14L4 CHRM1 CDK9 METTL18 TJP3 CYP4A22 CIMAP1C COL14A1 SIGLEC7 HERC6 SNX29 SAXO1 UBL4B SUGT1 GLRX SPCS3 KLK10 POU2AF2 SNRPD2 TM6SF2 WDR53 SERPINF1 RFPL1 GMPPA SUB1 OR1A1 CSNK2A2 LSM2 UBE2D2 AP2A2 MAPK15 CCDC125 MAGEA10 SLC9A7 SIRT5 NDUFA8 LSM7 CNIH3 OCEL1 TAAR8 NDUFB7 SLC37A3 CYP4F8 MTUS1 PGK1 LRR1 SH2D1B MSRA SLC6A15 C9orf40 DLGAP2 CFP NXNL2 GDPD1 NEURL3 CLBA1 SIRPG SPAG16 MX2 GIGYF1
Column: oncsis201520x8.pdf-143-VGLL1
Caption: Click here for additional data file

Genes (75): TRMT112 N4BP2L1 ZFR2 ABCA5 ZNF835 CPD NEBL CARMIL3 HTR1E TRAPPC5 REX1BD TBL2 FAM209B TFAP2E GAD1 INSL5 VWA5B1 FYB2 NIBAN1 BEND4 CXorf38 NPEPPS MLH3 CCNYL1 KLKB1 EDN1 FAM50A RTP4 GCC2 PNPLA7 IFT43 BROX ZNF852 DYNLT3 VASP LRSAM1 INPP5F FOXG1 AGBL2 LRRC45 ESRRB LRRN4CL DSE NFE2 MAGED2 TMEM169 MOGAT1 DCUN1D3 TOMM40L ADGRG1 IL3 PLEKHA8 TRIM66 CADM4 RPTN ISG15 UCHL3 ME3 KRTAP5-2 SUSD6 SLC35G2 HIBADH ABCA6 HCAR3 ZNF211 DCC MSLN TFAP2C BIRC7 NINL SELENOS DOK5 UBE2D1 GJD2 SS18L2
Column: oncsis201520x8.pdf-144-MASP2
Caption: Click here for additional data file

Genes (72): THNSL1 PKP3 TIMM8A MNS1 GCFC2 FLYWCH1 ATP1A3 SLC25A41 ACP6 SPAG11B C20orf203 GRAP2 CYRIB VBP1 CD74 NPBWR2 KRTAP10-12 FDFT1 ACSBG1 CBFA2T3 SLC35A3 TNS4 MARVELD3 MRC1 MRPS2 DYSF TP53I11 RGSL1 ASPG LCE1E TTC39A DAG1 VPS39 ZPR1 SLC16A3 LETM2 H2BC9 MELTF ZNF268 CCDC150 CST3 ZNF16 RPAP1 ADAM2 KCNH6 TRPM5 ZNF285 PDK2 LRRC19 MYH7 PRICKLE3 ATP5F1A MRPS26 TECRL IFI16 COX11 MUC2 FBXL22 E2F4 RASGRP1 CRYZ EFCAB5 TUBA1A SECISBP2L CHEK2 GEMIN6 SCAMP2 ZBED3 HTR3B MTHFD1L COX6B2 FREM1
Column: oncsis201520x8.pdf-145-FABP1
Caption: Click here for additional data file

Genes (73): PIGA ZNF689 PSG1 MRTO4 POU3F2 NEUROG3 FLT4 FER SPIRE2 OBSL1 CD14 LILRA1 TASL EPDR1 NACA2 LCORL PAX3 FLAD1 PCP2 RBM3 C11orf68 DDOST UTP14A CMPK2 NAPSA CD63 SCARB2 MAN1A1 TNFRSF25 SLC7A7 HHATL ENTR1 PRDM12 ELAVL2 MARCO UNC93B1 ZNF585A WNT5B KCTD13 HACD2 ATP6V0C NRSN1 NIPAL3 CCDC185 SPIC EXOSC8 NR5A2 GEMIN2 ATP7B NLRP2 FOLR2 RAD17 EIF2D S100B FAM120C GRM5 ATP6V1E1 SYPL2 PNMA8A NELL1 SNX32 PIPOX FFAR1 KCND2 MC3R RHEX LRRC63 FOXH1 PATE2 FITM1 SLC25A35 TMEM91 LMO3
Column: oncsis201520x8.pdf-146-FANCA
Caption: Click here for additional data file

Genes (77): FES DEPDC7 KRT19 SPSB1 TMEM126B APOL5 KPNA3 LHX3 ZNF430 PSMB9 SETD1A RAMP1 CAPS2 RCBTB1 LIN28A CDK20 RIPK1 NFX1 RAD52 RALGPS1 LYN NAT1 TMED6 C21orf58 TAP2 CGN ZNF347 ZNF449 CLIC4 NTAQ1 KCTD19 DMRT2 HIKESHI VKORC1L1 VSTM1 GRIN1 SAP30L AP2S1 SP6 SH2B3 VCP SLC15A2 TIMM44 TBC1D16 XKR6 HLCS PHACTR1 QRSL1 IMPA1 TLL2 VWDE BTG3 MMADHC CSTL1 OTOF VCL SLN SLC25A26 FAN1 FAM91A1 GPR176 HLA-DPB1 KDELR3 HECA USP53 DNAH8 GHDC GPAT2 FBXO32 LTB BRAP ZNF395 TMEM144 PIK3R3 YIF1A CCDC13 ZNF578
Column: oncsis201520x8.pdf-147-TRIM68
Caption: Click here for additional data file

Genes (78): NCKAP1L CDHR2 KMO ELL CFD BATF3 FAM76A TTLL9 HHLA1 DNAJB1 UHRF2 NMI CYP2R1 RICTOR OSBPL6 KCNE1 DNAJB2 PTPN18 HDAC1 IGLL1 KLK14 SOX7 NIM1K GML MPPE1 LIN7B COPE TMEM61 HIF3A PROM1 CAMK1D FXYD3 ST6GALNAC6 RAVER2 DNAJB6 COL8A2 EIF2B5 OR2B3 PSMD11 ZIC4 GJB5 COL7A1 SH3TC2 ZSWIM2 CCDC30 NNT ZNHIT3 LARP7 STX10 PIGV ST6GALNAC1 MTFMT DRC7 ESPNL STXBP2 PSG9 ASPHD1 AUH LUC7L2 ST14 SURF4 CENPN CD69 SPRYD3 SDC1 CD300LG MC4R RNF144B TLCD2 SLC39A3 ZNF606 SFT2D3 KATNIP CATSPERD SYT6 PODXL2 MMUT SENP5
Column: oncsis201520x8.pdf-148-FER1L5
Caption: Click here for additional data file

Genes (76): ENTREP1 MAP1LC3C MRPL17 UPP1 CERS3 PLA2G2D KIF27 ARFGEF3 CACNG6 IL21R PRR5L GOT1L1 LVRN TMCO1 NMNAT2 MOGAT3 FURIN ZNF18 RAB11FIP3 PPP1R16A NR3C2 AACS NMRAL1 TREM1 ACRBP TMEM187 ZXDA MEIS1 WAS MACIR FSCN2 POC1A CSH1 SHISA9 IL12RB1 TRIM41 AGBL3 HTR6 VAT1 QDPR P2RY6 RHO STAMBP COPS3 IFT80 ITIH5 CAMLG PCDH19 ING2 ACSL3 CYP7B1 TAAR2 MZB1 LAMA5 TXNDC16 RSRP1 CYP19A1 MYBPH C4orf33 BLTP3A LRRC75B ASNSD1 MCAT TSPAN15 CHI3L2 S100A13 RCSD1 PTPMT1 ZFYVE21 LHFPL4 NABP1 TMEM11 HES2 COL5A3 SKIDA1 MLPH
Column: oncsis201520x8.pdf-149-RREB1
Caption: Click here for additional data file

Genes (78): EFCAB3 PSMD1 ARHGEF38 ODAD1 IRF8 PPA1 SMAP2 DUSP2 NPAS4 RGS19 PPP2R3A HCK ATP8A1 PARP8 TOM1L2 UROS ZNF691 TRIM69 CAGE1 CCHCR1 FAAH APOLD1 TTK SLC9A1 CFAP53 MGAM RNF186 C11orf71 TOP1 UTS2R C8B IL1R2 WFDC10A GNL2 DLGAP3 TRNAU1AP ZNF524 NRP2 ZMIZ1 TMEM198 C5 PHF11 TIGAR TYW1 GLMN SH3BGRL UBE2A AZI2 ZCCHC17 DDX60L NRBP1 LMX1A HNF1A ZMPSTE24 ZMIZ2 F9 SBNO2 ADGRE1 CHMP2A SACM1L HPF1 TNFAIP8 ZNF704 CFAP263 CD53 KRT18 MPP3 HLA-DQB2 ALG5 CDH26 ACBD5 CCL20 GPHA2 NT5C2 TPSB2 SLC13A5 SAP18 KBTBD12
Column: oncsis201520x8.pdf-150-MTERFD3
Caption: Click here for additional data file

Genes (75): EEA1 APOM MED27 AVIL CFAP107 POM121 RECQL4 NOCT CEP20 MGAT1 UMOD MAGEH1 PDX1 FLRT1 SNX30 FCAMR SLC19A2 SLC25A33 ATP6AP1 OPTN REM1 CLEC4C E2F1 SPTB CISD2 TIMM8B SAPCD2 SLC16A7 KLHL24 MMP7 LIN54 SPNS3 PEBP4 SLC43A2 PGLYRP1 SOX30 TEX14 RNASEH2B MPHOSPH10 PSMC6 ODAD3 MYO5C RPP38 ABCD3 LETMD1 UBR2 STX4 CHST7 PSG4 NRBP2 NAP1L2 FKBP6 EMX1 LDHB ATP6V1G1 RNPEP CDK5RAP1 UBQLN1 ACLY CFAP74 OR3A3 HS3ST4 LMAN2 LZTS1 CELF2 SLC9B1 SCFD2 EFEMP1 CYP2B6 NINJ2 REM2 TMEM161B SNX17 ASS1 LRRC8A
Column: oncsis201520x8.pdf-151-RPAIN
Caption: Click here for additional data file

Genes (75): TMCO6 TOM1L1 PTPRCAP RASSF4 PHB2 C6orf132 USP45 RAB23 LMBRD2 KIF21A TMEM234 CCDC70 FNBP1L TMEM138 HCLS1 RBP2 ADCK2 PANK3 CRYBA1 ADGRE2 PUS1 EXTL1 SLC18A3 SLC16A6 MID1IP1 CYP2A7 BRD10 MLLT11 FBXO40 SLC6A17 ARX TRIB3 CACNB3 NLRC4 ATOSA BMPER PTH2 DGCR6L CEP126 CSTB TMEM165 PDCD4 MRPS31 F2RL1 ZNF513 UBE2J2 RAX JAK2 ZNF155 CMA1 FAM8A1 NUDT1 EXOC3 NAALADL1 OR2M4 SYVN1 TMPRSS2 ZSCAN21 C5orf34 WDR47 APBB3 CTSG TMEM175 MMP1 NRG3 PPM1N SEMA3B CDH10 CLCN5 PPP1R35 EID3 GALNTL5 CSF1 TIMM29 ZNF287
Column: oncsis201520x8.pdf-152-SLC46A1
Caption: Click here for additional data file

Genes (78): LMOD2 CHAT LSM11 HLA-DOA GARIN5B DUSP26 PTK2B APLP1 WBP2 ATP5F1D RB1CC1 NUBPL SOX10 SELPLG CLN8 IL36RN UBE2R2 PITHD1 EIF2B1 SNX7 SAG PEPD TESPA1 PPDPFL LRRC58 BEX2 CIRSR CUTA CD40LG TDRD5 GLRX3 ARL6 GRHL2 CACFD1 PLA2G4C KIR3DL3 NCEH1 STAG3 LGMN ANAPC15 CCDC85C PELI1 SNRNP35 FZD5 ISL1 CSPP1 DEAF1 BEND2 SDF2L1 D2HGDH MRPL9 CFAP161 PTPA TIGD5 INTS9 CFL2 CCL23 MOAP1 PMPCA LNX1 TRAF3IP3 HSPA12A BAG2 SPP2 MCHR1 SELENOI SLURP1 NUDT9 SLC13A2 ZC2HC1A LCN1 IKBKE RNFT2 AUP1 ABCC10 AIF1L S100A16 SEC24A
Column: oncsis201520x8.pdf-153-ARAP2
Caption: Click here for additional data file

Genes (76): BZW2 PREB P2RY8 PFKFB1 BTBD3 TLR7 C1orf159 MAP1LC3B HMGCR PACRGL PLXNA4 KCTD9 VN1R1 PM20D1 IRAK3 DNASE1L2 TRANK1 ZFP2 GTPBP8 SORD HEPACAM2 CEACAM21 DGKB RLN3 VSIR TINAG RCE1 CYTH3 CYP1B1 UPK1A COX8A DSG3 KCNH7 NDFIP2 CCNL2 GPKOW RIT2 ETV2 STPG3 ABCB5 NSMCE3 DNAJC17 MLST8 FAM9A FCRL5 IFTAP PAX1 IL21 ZNF195 ACTR1B MAPK12 ERC2 MAP3K6 C2orf69 DECR2 INSC CYP2J2 SQOR ZNF160 CCR2 MRPS14 GDPD2 TUBGCP3 AFDN TNFSF14 MRGPRX4 INO80 NUDT5 GPR155 LRRD1 SNRPB2 GNAT1 RSRC2 TIGD4 ABHD15 MATN4
Column: oncsis201520x8.pdf-154-FAM167B
Caption: Click here for additional data file

Genes (76): BCL2 MOSPD2 YBEY RAB25 EDEM2 TNFSF10 CLDN6 RNF114 MLXIP MRGPRX2 OGFOD1 LRRN1 ZPLD1 RNASEH2C DNAJC6 DRG2 TRAFD1 AJUBA KRT31 LFNG PARD6A SLC25A3 NRAP TMEM219 NPPB DHDDS EPM2A IFNA14 ORAI1 TRPT1 KRT84 IFI27L1 AP3B2 CCNP RABL3 COG4 PHPT1 APAF1 FTHL17 OAZ2 LPAR4 IRF7 EHD4 GUCA1B GBP6 CHMP1A ALOX5AP LAIR1 ATOH1 SCD FAM187B TRAM1L1 TENT5D PTER STK11IP LRP5 CD200R1 DORIP1 GET4 SCGB2A2 PPP1R15A FASLG PSMC4 PILRB SEMA6C ALDH3B1 TBC1D13 SLX9 AHRR EIF6 CRYGD CYRIA PLCL1 EIF4H CTNNAL1 KLK13
Column: oncsis201520x8.pdf-155-ZC3H3
Caption: Click here for additional data file

Genes (76): MAP4K1 KCNK5 SLCO1B1 KLC3 ATOSB CIMAP1B GPT2 CNTN1 SOST LRGUK MRPL28 MIGA1 AADAC CCT5 NUDT14 NOP16 SOCS2 VSX1 DNAJA4 RASGRP4 ZDHHC9 GPR19 CACNA1A NUP62CL EMC2 SYNE4 SHC2 PLK5 S100A6 CXCL17 SNRNP27 PCSK6 PLPP4 BTLA IKZF1 ALKBH8 PIGB FABP7 TRMT61A NANOS2 TSEN54 DNAI2 BEND7 EIF1AD GNAS RIMKLA ABCG4 DNAH9 FEZ2 C11orf65 SPMIP10 ARAF TPMT OR51B2 AK3 TBC1D20 AVEN PSKH2 CNIH1 PLAC8 FICD ENOSF1 GNA15 SYAP1 DFFA SAMHD1 SIAH3 RRAS MBD3L2 SEMA3A USP20 PTPRJ VARS1 A2M CCDC88C RANGRF
Column: oncsis201520x8.pdf-156-PPP4R1L
Caption: Click here for additional data file

Genes (74): CFAP52 ESPN ULK1 ABLIM3 MC1R BDH2 SNX5 TMEM151A LPAR5 P2RY13 SLC26A8 NINJ1 CCNH MT1E KLF5 SLFN5 CDH8 RMI2 CNKSR3 OR4D2 FAM50B SMIM29 PCTP RNF2 PEX12 GPR26 UFM1 MYL9 HAS3 PGAP6 P4HA3 ZFPM1 GABRA4 SLC7A9 GGT6 MST1 NDUFA11 DYNLT2 P2RX1 UFC1 HAUS6 FOXD3 MED12 KCNH8 STEEP1 TTLL13 SLC23A1 KDM8 CAPG CYP4F11 NEBL CAB39 CCNF SCML4 DPEP2 HGFAC ACTC1 SCCPDH POLR3K PRSS27 BOLL SFTPC ZNF839 CENPH METTL5 PLEKHS1 GALM RRAGA ANKRD22 DELE1 SLC39A4 NLRC3 COA7 RAB40A
Column: oncsis201520x8.pdf-157-ACBD4
Caption: Click here for additional data file

Genes (77): MKNK1 EIF4EBP1 GRIN3A HSBP1 SELENOW GPN1 UBAC1 SLA TUBAL3 TST LYSMD3 DYNLT5 UBL3 NDUFV1 CDC25C ZNF675 TRMT2B P2RX7 AXIN1 MTM1 CTNNA1 CLCN6 TEX26 DHX58 LRRC15 ORC6 EMP3 SPEF2 TMEM129 TPI1 HACL2 LRRC23 UNC50 LIMD2 COL17A1 APOC3 NEIL2 LRRC74A IFT172 PSMA8 GLIPR2 EPHA2 LIPT1 DNAJC15 PRB4 GPC6 C2 TMEM87B TMEM239 PTPN2 CFAP20DC CFAP70 NAA25 NPAS1 SHH FAM90A1 SKIC8 DUSP19 GUK1 NCF2 TSPYL2 VENTX DCST2 ZCWPW2 C11orf42 MSRB1 AFG1L ADGRF4 POLR3B TARBP1 NRXN1 CD180 SAMSN1 MON1B GPX3 USF1 PPP1R14B
Column: oncsis201520x8.pdf-158-HLA-DQB1
Caption: Click here for additional data file

Genes (73): DDRGK1 GNA14 DDR2 SERPINB8 AANAT NCAN ARHGAP5 RSL24D1 WWC3 IMP4 CHAMP1 NR2F6 SLC4A3 ODC1 SERPINB6 TRIM24 TBC1D28 CHST2 CD80 ZBBX SSX3 GCDH MRPL3 TNNI3 PRAM1 TBC1D23 PLA2G2F TRIM21 NSG2 MOV10L1 CTNNBIP1 POLR3D HMGB4 FYB1 KLRG1 FAM186A GAB3 GSTT1 SARS2 FAM193B WDR31 EBNA1BP2 CPSF3 C17orf75 PLS3 TMEM263 ABCC3 COMTD1 FN3K ICOS CCNJL LGALS4 CYP27A1 HSD17B2 MICALL2 NHSL1 DGKE GLRA1 BHLHE40 PFDN2 CCDC68 HPGDS COPS2 FCRL4 GRAMD2A CDC42EP5 NRXN3 RANBP17 MMRN2 IQCB1 TRAIP NDST3 ZDHHC17
Column: oncsis201520x8.pdf-159-CDKL3
Caption: Click here for additional data file

Genes (77): TPD52L3 OGFOD2 IGFBP1 PRKN KRTAP4-8 VN1R5 ADCYAP1R1 PUSL1 HSPA2 JAKMIP2 TEKT5 ZNF605 CNNM1 TMEM174 HTATIP2 RAC2 KLHDC7B ABCA8 ZNF215 ZNF438 SERPINA5 NAPB HAUS1 FSCN3 ATP5F1C GRINA PPM1K CTRB2 DNALI1 PDCL2 EPHX4 TRPV6 TMEM106A CCDC127 ZNF226 TTF2 SERPINA10 C6orf118 ARFGAP1 METTL25B FOXP1 ARRDC3 COXFA4L2 LARP1B COX6B1 EXOSC3 SERPINC1 ERI1 C7 ST3GAL1 ACVRL1 S100A14 TMEM164 APBA3 GBX1 ALKBH4 COPS6 ERBB4 IL10RA BPGM GMCL1 KIAA1143 ART1 DOCK11 PIK3AP1 CCDC120 GPR65 NHSL3 DMAC2L PLCB2 KAT8 STAB2 APRT PDCD1LG2 MSC KIAA2013 ZBTB7A
Column: oncsis201520x8.pdf-160-NOVA1
Caption: Click here for additional data file

Genes (77): CTIF CHP2 ATP1B4 MLYCD NDST2 RUSF1 UCN STAT6 LRRC57 CRELD1 ZNF132 TRIP6 LY6G6C TCIRG1 AMIGO2 PGGHG ABCD1 TMC7 ZNF92 CCNE1 PTGER1 ANKS1B EOMES MT1F C1orf94 MGST3 FCRL1 CA6 CCDC59 CD79A TMEM64 SERPINA7 ADA PPP1R3A AP1S2 SLC22A5 JAGN1 ZNF668 SH3GLB1 DDX55 ASB12 TBCC EVL USH2A KDM4C COG7 GTF2H1 TTC33 PUS10 KIF12 E2F3 FOLR3 SCRT1 TRPM2 RCVRN FAM9C EMG1 SPNS1 PSMD9 SLC22A8 RAG1 SCIN THSD7B FAM234A CCDC88B CYTIP ZNF354C CLDN9 H2AJ NIPSNAP3B CS MED20 IMMP1L ETAA1 PFDN6 EPHB6 SRPK3
Column: oncsis201520x8.pdf-161-FAM46B
Caption: Click here for additional data file

Genes (77): FGFR1OP2 ADPRHL1 FCN2 PERM1 CXCL13 ABHD10 HEATR9 SNCAIP NMNAT1 QTRT1 TRIM33 GNG13 SACK1G DDX59 LRRCC1 FIGLA ENPP5 CTAGE1 WASHC5 ZNF140 DHRS7C RPA2 IFNA8 WFIKKN1 ZNF267 TMCO2 PRRC1 PSAP C1QTNF9 TFEB DPYS ANKS1A SYCP2L AQP10 PIGH PLCD3 LDLRAD3 A1BG RIOK1 KRTAP1-3 RIPOR3 RIIAD1 ZNF674 TXNDC11 SLC5A2 PSME3IP1 UPRT CLEC10A SYCN NAT16 SOX2 ZNF28 SLC19A3 EPHX3 ZNF174 CD1D CST2 POP5 STXBP3 GSTO1 TMEM225 LIPE DPPA5 ETF1 EVI2B ALG8 PRKAG1 RAB11A COX8C ZFAND2B GABRR1 GBP4 SLC37A4 IL36G DOP1B EPHB1 MS4A6E
Column: oncsis201520x8.pdf-162-MRPS25
Caption: Click here for additional data file

Genes (73): MCTP1 LRRC39 TOM1 CATSPERE ADM TAS1R2 ADD2 KIAA1191 SAP30 LY86 CTSW GPX8 ANO10 DPH7 C18orf21 AFM TFCP2L1 UGT2A3 ATP2C2 ELMOD2 SLC5A10 SMAP1 ARMC5 ALDH2 TCEANC PRAMEF12 UGT2B17 ANKS4B YIPF6 FBXO33 HGH1 ABCF2 CCDC198 TFF2 SLC2A8 MMRN1 BAALC SYNM MFN2 GSTZ1 KIF24 CGA CPEB2 MFSD6L BBS2 FLYWCH2 EIF5 RIPK2 TIE1 GATD3 RNF7 GMPR ZFTA SLC5A4 FNDC4 AGRP ZNF439 KCNIP3 IQSEC3 CD48 SGMS1 LCTL ANKRD54 KRTAP8-1 LDB3 KPTN PADI2 GORASP1 ZBED8 YPEL5 GLYATL1 ARHGEF5 ATG4A
Column: oncsis201520x8.pdf-163-UBQLNL
Caption: Click here for additional data file

Genes (76): RAPGEF4 S100G RHOQ ZMYND8 ZDHHC18 WDR70 TBC1D21 UNC13C DLST ASPDH OXTR C1QB TRIP10 TDRD6 GJB4 DUSP16 AK2 RDH12 USO1 EPHX1 DRC5 IER3IP1 TBC1D24 TFE3 IK TPRN S100A1 GALNT1 GPAT4 NME5 ARFRP1 COL28A1 PDCD10 TTLL7 GDF15 PHRF1 FBXW12 TYRO3 ZNF100 ADPRS NSMCE2 STMN2 EPS8L1 PPA2 MAP7 NKX2-3 PRKCG JOSD2 CAPN15 ELF3 RPS6KB2 RAD9B THOC7 GNB2 SGCA GARIN1B TOPORS ZNF844 VTCN1 CYB561D1 ABCA9 WSB2 KCNK10 PTPRM RAB27A DAOA PSTK CIPC ICE1 PSMA1 SLC2A9 ADH5 ROBO4 GCKR LYPLA2 CTRL
Column: oncsis201520x8.pdf-164-YPEL3
Caption: Click here for additional data file

Genes (73): DEF8 BCKDK FOXRED1 ZNF550 GLIS2 UBA5 FOXN1 PRR15 F2 MANEAL RGS18 DDX56 IMMT LAT ZNF692 PGM1 NKAIN1 RP2 STAT5A TMEM14B LOXL3 PIN4 RETSAT NOL10 SLC68A1 AKIRIN1 SIGLEC15 TRIM22 ADAD1 GLO1 C7orf33 UNC5A SLC17A6 GNG3 PROK2 CNIH4 PLAC8L1 STX7 SLC25A23 SSBP2 OSGIN1 PMFBP1 NAIF1 BRSK2 ARSG ATP6V0A1 SKAP2 CHRAC1 DIAPH2 NCK1 SDR42E1 NT5DC3 CBX7 C10orf53 ISOC1 RNF139 PAGE4 HAVCR1 LCE3D CYP11B1 WNT7B ABHD1 ZNF583 MTNR1B CD79B AK1 PTGDS PGLYRP4 SSNA1 ARHGEF1 COX6A2 KRT81 PLA2G7
Column: oncsis201520x8.pdf-165-RARRES3
Caption: Click here for additional data file

Genes (78): CLDND2 NMT1 CEP85 APIP SLC39A1 ZNF622 RAB18 CHRNB1 TMEM231 C1orf105 CARD19 POLR3E AGA ART5 GNE CDKN1A AKR1B10 GAD2 GALR2 MS4A2 RND1 SERPINB5 BAAT DENND3 MEIG1 RAP1GAP MKRN1 FGF3 KCNS2 PPID CLCA2 DAD1 KATNAL2 PLAAT2 MCUB TFRC HMGCS1 CHRNB2 SLC4A2 EVI5 CNFN NFYB ALK GALR1 HSPB7 ALDH3B2 FTSJ1 TRIM25 ZRSR2 NDUFS5 CYLC2 C1orf21 SVEP1 KLK3 PPM1B TTC21A NPC1 INSL4 PITPNM3 PIK3IP1 TLN2 ACCS LIM2 CD244 HACD4 NTNG1 BMP8B CDC23 CEL PLAG1 KPNA5 SURF1 TAS2R1 OR6B1 ERVW-1 RBP7 ATP5PF ARPC1B
Column: oncsis201520x8.pdf-166-KCNQ5
Caption: Click here for additional data file

Genes (77): RPAP3 SH2D2A HCRTR1 HSD17B6 CMTM8 LCN6 APBB2 TAF13 DNASE2 PDILT KCNC3 REG4 PWWP3B FOXA3 PPP1R36 ZNF706 PCMT1 TMX1 CHST4 COQ4 TAS2R38 ANXA3 TMEM68 STAT5B DHH SPATA9 AIRIM KIAA0825 DCAF12L1 SPTSSA GC GAMT DDX51 GRIPAP1 GABARAPL2 CCK COPZ1 CXCL10 PAPOLA AKR1C4 SRR SERPING1 PSMG2 TECTB HARBI1 FAABTP HMGCLL1 TENT4B LSS MED10 MIDN TIRAP TRAPPC3 ZNF274 B3GAT2 TAF1 ARV1 CXCR2 UNC119 PSMD14 BRI3BP RIOX2 RBFOX1 DPYSL3 MSMB FGF22 P4HA2 HERPUD2 CHMP2B DCD SERPINA6 FRMPD4 HR TSBP1 RASAL2 MPL ATP6V1C1
Column: oncsis201520x8.pdf-167-GPBAR1
Caption: Click here for additional data file

Genes (75): MMAA PHAF1 SEL1L ANAPC13 GPR45 IDO2 GGA2 THSD7A IL20RA KCNH4 MCTS1 ZNF554 TCOF1 PAMR1 GRIA3 PUS7L LIPG SPRYD7 DEFA4 TMUB1 IVD ZNF354B ATP5MC3 MOCOS HAX1 DBT GAB4 TEFM STARD4 SLC35D3 DGUOK MRPL16 BFSP1 RNFT1 MDH1B SYNGR4 C1orf122 MIX23 FAM3D BTF3L4 NEGR1 CEACAM5 IFITM1 NTN1 AMELX FAM241B SMYD5 RASL10A GXYLT1 OR5H1 TMEM203 GLRX5 PHKA1 DAXX PPP2CA UGT2B15 KLF4 SYNDIG1L SLCO2B1 DDX54 ITPA PIP4P1 GPBP1 VILL CLPB MRPL4 SPATA12 EXOC3L1 PPP1R1A BTN3A3 LIPC MRM2 TTC13 ADCY1 LTV1
Column: oncsis201520x8.pdf-168-IGFALS
Caption: Click here for additional data file

Genes (77): GFM1 QPRT GHITM MAPKAPK5 SNAPC3 NIBAN2 TTC22 PRDX5 KIF2B HADH NCAPH2 PGRMC2 MORN4 SLC7A6 WASL GPT NCR1 EIF3I TXN2 RPS27L SLC15A1 F11 TMEM171 TTC39C HSF2BP PIK3R5 DCAF11 C9orf78 PIK3R6 ATP5MG FAT2 ISOC2 LDLRAP1 TMEM154 CFHR4 ERCC4 GTPBP3 KSR1 SPINK4 GABARAPL1 HSPB8 SLC4A1AP GLUD2 GFAP KRIT1 ENOX2 COL9A3 MTBP ALG12 CASQ1 HCFC2 ZNF837 ZNF560 NPAP1 PTPN22 COG6 PITX2 UGT2B4 WDR13 POLD3 TCP10L LGALS13 PCSK1 CDA SF3B5 CFAP20 GRAMD4 VPS28 MRPS9 TLR8 MAP6D1 KRTAP9-3 RMC1 SLC35B3 THEM4 KLHL3 HTR5A
Column: oncsis201520x8.pdf-169-MFSD2A
Caption: Click here for additional data file

Genes (76): PDCD2L MYO1E GIMAP4 ANKRD9 B3GNT4 TMPRSS4 PRAMEF10 DNAH5 LRRC14 ZNF311 ADAM30 PCBP3 AP1M2 NAALAD2 DNAAF3 PCARE RUBCN ZDHHC12 STAC ETHE1 PSMG3 C1orf50 SCN4A UROD TPRKB MAGEC3 MPDU1 FAM81A KRT33A BRMS1 OR1I1 MBL2 CRCP PPP1R11 DDC GLDN B9D2 SERPINB11 ATP2A1 KDELR2 KLHDC10 GNRH1 NABP2 EEF1AKMT1 SLC4A7 FSD1L ZSWIM1 ASAP3 DCAF10 MRPS34 EZH1 PRKCD CCR4 BTBD8 GPR180 TRIAP1 PRODH2 COX5B NHP2 SLC37A2 FAM133A HSPA12B DTWD2 TSKS HLA-DQA1 CDK5R2 ETFBKMT ABCF3 WDR81 FCRL3 ZFTRAF1 DAAM1 RPF2 BDH1 PACSIN1 R3HCC1
Column: oncsis201520x8.pdf-170-E2F2
Caption: Click here for additional data file

Genes (75): CD5L RBL2 MRPL52 TREM2 INSIG1 DNASE1 CCDC39 CAV2 NT5DC4 SQSTM1 BRAF KLHL15 RP1L1 RND3 HBM RCAN1 SPATA7 CACNA2D3 ILDR1 UROC1 ELL2 UBXN8 CBLN4 SPATA17 WWOX ATP6V1D UBE2Q1 GALNT14 SPEF1 TLR9 PIP4P2 ZNF275 CATSPER1 SEMA4B CDADC1 PLEKHG4B SETD6 GABRA1 CIMAP2 CLIC5 C1orf116 FANCL KHK SEZ6 IPCEF1 ATF3 NSA2 RNPEPL1 STOX1 IDI1 GFRA1 CAPN2 HABP2 TBC1D7 GH1 ZNF394 BCKDHA PTPRN DHCR7 DNAJC16 KEAP1 TKT TIMM10 GLB1L2 SMG5 BCAS1 TOE1 DCP1B ITFG1 SPIDR FCAR NAGPA H3-4 DHX35 KCP
Column: oncsis201520x8.pdf-171-CARD11
Caption: Click here for additional data file

Paper: PMC4521181 (part 4 of 5)
